Paper: PMC6697926
Gene lists read by software from the paper's tables and supplementary files (Rummagene). Names were converted to human gene symbols, whatever the organism studied; row order is not kept.

Column: 12859_2019_3014_MOESM6_ESM.xlsx-ESTIMATEtsggenes-Name_of_Tumor_suppressor_gene_associated_with_RF_purify_ESTIMATE
Caption: body when compared to all probes on the array (0.41 in both RF models, 0.3**6**)  Table S2. Tumor suppressor genes which overlap with the CpG sites of RF_Purify_ESTIMATE and RF_Purify_ABSOLUTE, (XLSX 11 kb)
Genes (43): NOTCH1, BMF, PLAAT4, SPINT2, NR1I2, MAP4K1, WWOX, RASSF1, CABLES1, FOXP1, ETV6, EMP2, MAD1L1, HIVEP3, SETD2, CDH1, RNF144A, CBX5, DLK1, ZFP36, GPRC5A, PAX6, ST7, SFN, CNTNAP2, CSMD1, ZBTB48, NEDD4L, ZIC1, RUNX1, CBFA2T3, TBX5, PTPN6, WNT5A, LRIG1, CUX1, CTNND1, HDAC1, DENND2D, TFAP2A, SYNM, KLF5, TRIT1

Column: 12859_2019_3014_MOESM6_ESM.xlsx-ESTIMATEtsggenes-Name_of_Tumor_suppressor_gene_associated_with_RF_purify_ABSOLUTE
Genes (48): CDK6, SOX1, NOTCH1, FAT4, SPARC, SYNPO2, ZFHX3, CABLES1, TOM1L2, ALPL, PCDHGC3, PAX6, PRKCB, RUNX1, DENND2D, TANK, POU6F2, DICER1, TSLP, BRF1, KLF6, SERPINB5, STARD13, GSN, DNMT3A, PACRG, PRKCE, AJAP1, RNF144A, CCN6, MXI1, LIMA1, IGF1, EHF, SFN, DCC, BLID, SOX7, CBFA2T3, RTN4, DDB2, ZFP36L2, SFRP2, BMF, CHD5, NKX2-8, RAB25, BASP1
